Paper: PMC7046262
Gene lists read by software from the paper's tables and supplementary files (Rummagene). Names were converted to human gene symbols, whatever the organism studied; row order is not kept.

Column: pone.0229104.s001.docx-2-Gene_name
Caption: respectively. Primers were designed to generate four overlapping fragments in the BCR-Abl kinase domain (**S1 Materials and Methods**)  (DOCX)  Click here for additional data file
Genes (8): BTG2, S100A10, PBX1, EMP1, IGFBP5, SRGN, BMP6, PIM1
